Paper: PMC4706902
Source: Rummagene, which extracts columns of genes from supplementary tables. Genes are given as human symbols even where the study used another organism, and not in the table's order.

Column: CIN2016-8085953.nxml--Label
Caption: hierarchical PSO with time-varying acceleration coefficients (HPSO-TVAC) [45], and fully informed particle swarm (FIPS) [4**6**]  The comparisons of ABC-SA and PSO variants on 30D problemsMeanF1F2F3F4F6F11F12
Genes (10): F2, F12, F5, F10, ATP5PF, F9, F3, F7, F11, F8

Column: CIN2016-8085953.nxml--Func
Genes (5): F11, F3, F2, F12, ATP5PF
